Paper: PMC11120787
Gene lists read by software from the paper's tables and supplementary files (Rummagene). Names were converted to human gene symbols, whatever the organism studied; row order is not kept.

Column: genes-15-00571.nxml-Table_2-Gene
Genes (17): ACTG1, CDH23, COCH, COL11A1, EYA1, EYA4, GJB2, GRXCR1, KCNQ4, MYO6, MYO7A, NOG, SLC26A4, STRC, TECTA, TMC1, USH2A
